Paper: PMC11980865
Source: Rummagene, which extracts columns of genes from supplementary tables. Genes are given as human symbols even where the study used another organism, and not in the table's order.

Column: zqaf016.nxml-Table_2-Target_Genes
Genes (14): P2RY13, P2RY14, P2RY1, P2RY4, P2RX3, P2RX2, P2RY6, P2RX1, P2RY2, P2RX6, P2RX5, P2RX7, P2RX4, P2RY12
